Paper: PMC9075623
Source: Rummagene, which extracts columns of genes from supplementary tables. Genes are given as human symbols even where the study used another organism, and not in the table's order.

Column: pone.0254296.s002.xlsx-Table_S1-Unnamed_3
Caption: Fig 2A, **S1 Table**  Mascot LC-MS/MS results from immunoprecipitations of hTSPOWT, hTSPOA147T and non-transfected (WT) mitochondria that were immunoprecipitated by either V5 antibodies or control IgG.647 unique proteins were identified, based on 1 or more unique peptide(s) with total spectrum count >2 and with a protein False Discovery Rate ≤1%.(XLSX)  Click here for additional data file
Genes (603): SFXN3, CAVIN1, VAPB, LGALS1, RPL28, CAPZA1, NT5E, RPS6, LRRC59, RBMX, RAP1A, SMCHD1, MRPS26, IDH2, ARPC4, HM13, DBN1, MYL12A, TAGLN2, SF3B2, SCAMP3, AP2A1, KTN1, RPS19, RUVBL1, PNN, TOP1, COL1A2, DEK, RPL18, PHGDH, SLC43A3, PRDX1, MECP2, H2AC13, RPS3, AHNAK2, ATP5MG, CPNE3, SUN1, MRPS18B, HNRNPL, RPS17, CEBPB, RPL17, RRP9, ANXA1, NCOA5, SLC1A5, EIF6, RRS1, H1-2, RPL37A, PFKP, COL6A2, SMARCC2, RPL23, ACOT9, HNRNPM, SRSF1, GNAI2, CAV1, PLEC, HNRNPF, MRPL47, BSG, APOBEC3C, PLOD1, TPM4, PTCD3, TPM1, ATP5F1B, CALU, CYC1, YWHAQ, MRPS21, AHNAK, CYFIP1, PGRMC1, SND1, CD44, HNRNPUL1, MTCH2, SEC61B, RPL4, EIF4A3, TECR, RPN1, TOP2A, RPS9, RAB2A, ATAD3B, PPIB, TSPO, EIF4A1, H1-3, NOL7, PFN1, ATP1A1, TRMT10C, S100A6, MYO1D, STOML2, GNAI3, MYO1C, DPM1, CMAS, MPRIP, NDUFA10, RPS27, SSR4, PWP2, PPIA, PNPLA6, ACTB, MGST3, NDUFS3, LRRFIP2, HNRNPD, CORO1C, MRPS28, PPIG, CHMP4B, RAN, H1-1, HNRNPAB, HPCAL1, LGALS3, HK1, PRPF19, UQCRC2, LIMA1, MRM1, MVP, DNAJB11, RPL13, RPN2, MGST1, ARF1, NOP2, SAMM50, MRPL37, RECQL, RACK1, TBL2, RPS20, H2BC17, PSIP1, HMGB1, IGF2BP2, RALY, TRIM28, ENDOG, CCDC86, RPL30, POLR1E, PLOD2, SLC25A1, RPS28, DDOST, MRPL39, HSPB1, MYH9, EIF2S3, FBL, SLC3A2, KRT14, ZC3HAV1, TUBA1B, TCOF1, MYO1B, RPL14, TFAM, RCC1, SGPL1, PTCD1, CAPZB, FLNC, DLD, RRP1, PTBP1, RPL19, DNTTIP2, HRNR, C1QBP, PRPF8, DHX30, HNRNPA1, MRPS34, ALB, HEATR1, RAB18, ATP5PB, ASPH, H1-10, KRT9, EEF1D, ZFR, FLNA, TMOD3, PCBP2, RAB1A, COL6A3, TRIM21, KHDRBS1, TUBB, RPS13, RPS16, RPS2, EIF2S1, SEC61A1, DHX15, ACTN1, KPNA2, MRPS2, RPL35A, HSPA9, CANX, NOLC1, MATR3, CAPN2, RPS14, RRAS2, LONP1, RPS25, TPT1, CDC42, TFB1M, TIMM23, GTPBP4, ACTN4, FHOD1, BASP1, TIMM50, AP2B1, RPS24, AGK, SLC25A11, PTGES, SUPT16H, PRKDC, RPS8, VDAC3, SEMA7A, RPS15A, FUS, AP2M1, TOMM40, POLR1G, RPLP1, KRT1, MKI67, RPL3, ATP2A2, SRP72, RPL12, VDAC1, RPL18A, MRPL19, MAP1A, NFIC, EEF1G, WDR36, DDX1, VAPA, MAP4, SRSF6, NAMPT, IPO5, GAR1, RPL31, ANXA7, HADHB, GNB2, ENO1, LMNA, RPL27A, RPS11, MOV10, PPIF, RPS7, NOP56, H2BC5, RPS4X, TAF15, HNRNPA0, RTN4, ATAD3A, HNRNPU, VARS1, RPLP2, SLC25A13, COPA, RRBP1, CAVIN3, ACTR3, RPS15, EIF2S2, WDR43, RPL10, FXR1, SERBP1, CBX3, RAB1B, RTRAF, MRPS14, PDCD11, GLUD1, AKR1C1, ACADVL, ATP5MF, ARF4, ATP5PO, TBL3, RPS23, RAB10, U2AF1, ERLIN2, RAB27A, CALM2, MACROH2A1, LACTB, HNRNPH3, GNG12, DYNLL1, PDIA6, RTCB, MYADM, VCP, PARP1, GAPDH, ATP5F1C, MRPS16, TPM3, SURF4, IQGAP1, NCKAP1, CHTOP, ELAVL1, SNRPD1, MRPS22, RPL6, ATP5MK, HNRNPC, FLII, H1-5, DNAJA1, DDX24, RPL34, RPL26, HSP90AB1, DKC1, LDHB, ACTL6A, DAP3, PALM2AKAP2, TAOK1, SNRPD2, ATP5F1D, EMD, WDR3, BOP1, RPL29, KRT2, COXFA4, NUCLEOLIN, RAB7A, YWHAZ, RNPS1, PABPC1, FAF2, CHCHD3, HMGB2, HSD17B12, CKAP4, RPL13A, AP3D1, RPL15, TPI1, SLC16A1, RPL21, SLC16A3, SQOR, DDX5, STAU1, PPP1R18, ALDH1B1, HNRNPH2, RAB5C, DYNC1H1, H2AC21, HP1BP3, MRM3, SDCBP, SSRP1, ACBD3, RPL24, TFG, MSN, PKM, ATP5F1A, RPL36, KRT16, KIF2A, H4C4, UBTF, RAB14, RAB8A, DLST, SQSTM1, WDR75, HMGN1, MRPS23, RPL10A, ANXA6, SVIL, COL6A1, MRPS15, RUVBL2, PGAM5, IFI16, CDC5L, PABPC4, MRPS24, PHB1, MRPL44, MRPS35, AKR1B1, TOP2B, FLNB, IL11, LRPPRC, HMGN2, NONO, RSL1D1, TOMM22, MRPL11, TAOK3, HNRNPUL2, RPL38, HNRNPH1, ANXA2, PRKCA, S100A11, TMX3, SMC3, SERPINH1, RPL7L1, NAP1L1, GSN, HACD3, ACSL3, NPM1, MRPL43, DDX18, SPATS2L, MYOF, STT3B, UTP18, ACTA1, MAP7D1, ANXA11, SEC16A, IGF2BP3, DHX9, RPL35, KIF23, SRSF7, RAB13, VIM, MYO18A, RPS27A, BANF1, RPL9, MTA2, VDAC2, HSP90AA1, H1-0, RPL7, MRPS9, RPS18, EEF2, RPLP0, SLC25A12, HNRNPA3, MRPS5, NUMA1, PDHB, NRAS, TNC, NOL6, CALD1, CHMP1A, TUBB4B, NRF1, SNU13, RPS3A, PSMD2, LDHA, RPS26, DDX3X, HMGA2, HNRNPR, GFPT2, DDX17, PTDSS1, ATP2B1, SLC25A5, YWHAE, NOP58, ABCF1, CHD4, YBX1, ATP5PD, SNAP23, MCCC2, KRT17, UTP15, SAFB, TMPO, XRCC6, SRP68, SF3B3, HSD17B10, DDB1, S100A10, MRPS6, MRPL2, PPP1CA, RAC2, CREB1, MYO6, MRPL49, EEF1A1, SMC4, CAPRIN1, SEC22B, EPB41L2, CSTB, SF3B1, MRPL15, RHOA, SRSF2, CLTC, KRT6B, DDX21, MRPS11, SLC25A3, MYBBP1A, NDUFS1, TUFM, RPL23A, MRPL4, ILF3, XRCC5, PUSL1, FMNL2, HNRNPA2B1, RPL11, LMNB1, GRSF1, MYL9, RALA, U2AF2, RPL7A, SMARCA1, ATP5F1E, MRPL41, MTDH, HMGA1, TUBB6, ILK, ZNF384, HK2, IMMT, RPL5, KRT5, S100A16, HADHA, SRSF3, HSPD1, HSPA8, H1-4, DNAJC13, MRPS25, RBBP4, SSBP1, SNRPB2, MAP1B, HNRNPK, RPL27, HNRNPDL, SRSF9, H2AZ1, TGFBI, GTPBP10, SNW1, HSP90B1, MRPL12, DDX50, TFRC, EEF1B2, FN1
